Paper: PMC11487176
Gene lists read by software from the paper's tables and supplementary files (Rummagene). Names were converted to human gene symbols, whatever the organism studied; row order is not kept.

Column: 41467_2024_52719_MOESM1_ESM.pdf-1-Locus
Genes (7): AR, ATN1, ATXN1, DMPK, PPP2R2B, TBP, TCF4

Column: 41467_2024_52719_MOESM1_ESM.pdf-5-Locus
Genes (6): AR, ATN1, ATXN1, DMPK, PPP2R2B, TBP
